Paper: PMC8725436
Gene lists read by software from the paper's tables and supplementary files (Rummagene). Names were converted to human gene symbols, whatever the organism studied; row order is not kept.

Column: 12864_2021_8226_MOESM4_ESM.xlsx-Sheet0-Table_S2_Target_molecules_of_XBP1_and_their_directional_changes_in_the_RNAseq_dataset_from_fasted_vs_12hrpf
Caption: across timepoints, the top upregulated URMs are PGDF BB, a regulator of vascular permeability [**2**]  Additional file 4: Table S2. Target molecules of XBP1 and their directional changes in the RNAseq dataset from fasted vs. 12hrpf
Genes (96): SYVN1 KLF4 HSPA13 HERPUD1 COPG1 RAB3A FAS SRPRB PIGA BET1 SOD1 TXNDC5 MOGS PDIA6 APP SEC24D CALR ERO1B ERLEC1 ALG2 PDIA3 DNAJC10 COG6 PHLDA2 SEC23A COPB1 COPZ1 TFDP1 ID1 SELENOM SRP68 SRP9 ARFGAP3 USO1 MGAT2 HSPA5 SREBF1 EDEM2 DDIT3 SRP54 FKBP10 SEC22B APOA1 GOPC ATF6 BET1L BECN1 SEC23B HM13 XRCC6 ATG5 GOLPH3 GOLGA3 BFAR TOP1 ATF4 BLZF1 DNAJB11 SPCS2 YIPF5 EIF2AK3 HSP90B1 TXN SRPRA COPE ERP44 DERL1 SERPINA1 DNAJC1 HYOU1 ARCN1 DDOST ATP2A2 NUCB2 XBP1 SEC63 FKBP1B ACACB CRK S1PR1 NR1H3 RCN3 DAD1 DNAJB9 PDIA4 SDF2L1 CREB3 COPB2 SERP1 PPIB GORASP2 GOSR2 DNAJC3 APBB2 SCD LMAN1

Column: 12864_2021_8226_MOESM3_ESM.xlsx-Sheet1-Table_S3_Target_molecules_of_NFE2L2_and_their_directional_changes_in_the_RNAseq_dataset_from_fasted_vs_12hrpf
Caption: transcriptomic analyses, we quantified protein and phosphoprotein expression from a subset of samples (Table S**3**)  Additional file 3: Table S3. Target molecules of NFE2L2 and their directional changes in the RNAseq dataset from fasted vs. 12hrpf
Genes (137): PSMD1 G6PD VCP GPX1 EIF4G2 COPS5 SNAI2 PIP5K1C SERPINE1 HTATIP2 NOCT UBE2K HM13 HSP90AA1 UGDH CCN2 DAD1 GCLC HYOU1 VEGFA HERPUD1 NFE2L1 TMED2 PSMB1 FKBP5 PSMB3 IDH1 EPHX1 COL3A1 SLC1A4 HSP90B1 FXYD1 FYRD1 PSMD7 TXN IFRD1 PRDX1 GSTP1 OSGIN1 PSMB4 FOXO3 GSR PLIN2 PTGS2 PSMD14 CREG1 DDIT3 XBP1 NGEF GCLM GSTM1 SLC1A1 SLC2A1 PSMB5 CALB1 PKIA ALAS1 PDIA3 SLC35A2 PSMD13 ATF4 MST1R PSMC1 PSAT1 ARF1 TXNRD1 ATF7 PSMA5 PDIA4 CDKN1A CTSD SREBF1 NEUROD1 ME1 ATF3 LPL KEAP1 SLC16A2 NUCB2 DNAJB11 ID1 SRXN1 CCT7 BCL2L1 SHC1 SEC23A SLC7A8 SLC30A4 CUL1 APPBP2 MSMO1 PSMD12 IL1B LMNA CTSK NCKAP1 GADD45G PSMD4 NBR1 SRGN MAFF DCTN3 GSTA1 NFE2L3 COL4A2 DYNLL1 NARS1 FABP1 ABCG2 NFE2L2 MOGS PPIB PSMD3 ADCYAP1 BNIP3 DNAJC3 CDKN2C C5 PSMB6 PSMA7 BRCA1 PTPRB APOA4 ABCB11 PSMD11 TALDO1 GSTA5 PDIA6 CHORDC1 SOD1 ENTPD5 FMO1 TFAM USO1 CLPP APBA3 SLC35B1
